Gene lists read by software from the paper's tables and supplementary files (Rummagene). Names were converted to human gene symbols, whatever the organism studied; row order is not kept.

Genes (7): PIK3R3, STAT3, IL10RB, IFNGR2, PIK3CB, PIK3R1, SOS2
Column: 41598_2023_Article_38629.pdf-0-Included_genes

Paper: PMC10349126
